Paper: PMC5980950
Gene lists read by software from the paper's tables and supplementary files (Rummagene). Names were converted to human gene symbols, whatever the organism studied; row order is not kept.

Column: APJCP-19-561.nxml--Gene_Name
Caption: 10 genes with the highest selection frequency of each microarray data are presented in **Table 3**  Top 5 Genes with the Highest Selection Frequency of Leukemia Data SetNCBP1LCKCLDN10MYH7PTGDR
Genes (5): CLDN10 LCK MYH7 NCBP1 PTGDR
